Paper: PMC8209216
Gene lists read by software from the paper's tables and supplementary files (Rummagene). Names were converted to human gene symbols, whatever the organism studied; row order is not kept.

Column: 41598_2021_92147_MOESM1_ESM.docx-1-Gene_Symbol
Caption: bolts images or original gel images of AK5 protein expression are presented in Figure **S5**  Supplementary Information
Genes (30): TWIST1 KHDRBS2 ADHFE1 AKR1B1 UNC5C CHST10 SDC2 FLI1 KCNQ5 TFPI2 AK5 COL4A1 SLC8A3 EYA4 STK33 ZNF331 QKI LRRC4 ZNF132 ELOVL4 BTG4 HCN1 SPART SOX5 DRD4 NDRG4 BEND5 ZNF304 ZNF460 VAV3
